Paper: PMC10866411
Source: Rummagene, which extracts columns of genes from supplementary tables. Genes are given as human symbols even where the study used another organism, and not in the table's order.

Column: aging-16-205399-s005.xlsx-Sheet1-Supplementary_Table_6_The_primer_sequences_of_four_lncRNAs
Genes (8): ADORA3, SCAF11, CPTP, RBBP7, ABL1, NFE2L2, HTRA1, PAK2
